Gene lists read by software from the paper's tables and supplementary files (Rummagene). Names were converted to human gene symbols, whatever the organism studied; row order is not kept.

Genes (13): ASPH, HES1, HEY1, IGF1, IGF1R, IGF2, IGF2R, INS, INSR, IRS1, IRS2, IRS4, NOTCH1
Column: cancers-17-01671.nxml-Table_3-Gene_Code

Genes (14): ASPH, HES1, HEY1, IGF1, IGF1R, IGF2, IGF2R, INS, INSR, IRS1, IRS2, IRS4, JAG1, NOTCH1
Column: cancers-17-01671.nxml-Table_4-Gene_Code

Paper: PMC12109828
